Paper: PMC7078288
Source: Rummagene, which extracts columns of genes from supplementary tables. Genes are given as human symbols even where the study used another organism, and not in the table's order.

Column: main.nxml--Genes
Caption: internal control levels of GAPDH. Primer sequences used for real-time PCR are shown in **Table 3**  Primers used for real time polymerase chain reaction (RT-PCR) analysisRUNX2BSPOCNβ-CateninDKK1Wnt5AGAPDH
Genes (5): BGLAP, DKK1, IBSP, GAPDH, RUNX2
